Paper: PMC4286137
Gene lists read by software from the paper's tables and supplementary files (Rummagene). Names were converted to human gene symbols, whatever the organism studied; row order is not kept.

Column: 12640_2014_Article_9497.nxml--Variants
Caption: protein encoded by 14 genes, eleven of which are clustered on chromosome 6 (Table **5**)  Histone H4 in humansH4HIST1H4AHIST1H4BHIST1H4CHIST1H4DHIST1H4EHIST1H4FHIST1H4HHIST1H4IHIST1H4JHIST1H4KHIST1H4LHIST2H4AHIST2H4B
Genes (13): H3-3B H3C10 H3C11 H3C13 H3C14 H3C15 H3C2 H3C3 H3C6 H3C7 H3C8 H3Y1 H3Y2

Column: 12640_2014_Article_9497.nxml--Name_of_genes
Genes (6): CENPA H3-3A H3-4 H3-5 H3C1 H3C14

Column: 12640_2014_Article_9497.nxml--Histone
Genes (13): H4C1 H4C11 H4C12 H4C13 H4C14 H4C15 H4C2 H4C3 H4C4 H4C5 H4C6 H4C8 H4C9
